Paper: PMC9666651 (part 2 of 6)
Gene lists read by software from the paper's tables and supplementary files (Rummagene). Names were converted to human gene symbols, whatever the organism studied; row order is not kept.

Column: 41598_2022_24147_MOESM8_ESM.xlsx-WT14__hFK3-GeneID; 41598_2022_24147_MOESM8_ESM.xlsx-WT14__hFK3-geneSymbol
Caption: Supplementary Table S6
Genes (1276): ZNF202 CEP164 THRB FAM3A NFKBIL1 CXXC1 NEIL2 FASTKD2 GPS1 RCHY1 MYNN MYD88 PNMA8A ARL5A ING4 RSRC1 EIF4ENIF1 ARMCX4 RNF214 TRIM7 CNTN6 EMC6 LIN54 UFM1 CFAP410 KREMEN1 WDR73 SMC2 SSBP1 ELF3 ZNF484 FUZ DAZAP2 NCK1 OGFOD3 SUPT4H1 ADRM1 SF1 FAM156A PHPT1 B3GAT3 ABCB8 BCL11A UFSP2 PRDX1 ALDH18A1 MTCH1 TTC19 ARMC7 CNOT8 TMCO1 NDUFS5 LPIN3 RACGAP1 ATXN2L CIART ZNF518A SH3GLB1 DISC1 HELLS CAB39 ZNF559 UBA52 HNRNPC KHDRBS1 GAPDH ZNF501 DNASE1L1 LYPLA1 NCEH1 STX16 STOML2 ACAD9 VRK2 SPPL2B TESC UBAP2L SDR39U1 COX14 TPM1 USP9X PLIN2 MID2 HNRNPH2 TOM1 TRIM5 ZNF155 ITPR1 PTGS1 DGKA PARD3 MARCKSL1 ZCCHC10 COX7A2 TMEM134 CEP57L1 POLR2F RAB18 UNKL ELMOD3 BPNT1 SMTN RPP38 ENTPD4 NETO2 CASP8 CALHM2 ATRAID LSM1 PTBP3 NREP IFT56 CNOT4 IFT52 RIOX2 GOSR1 ZNF30 FAAP20 DENND10 SLFN11 NOLC1 ERBIN NME4 TAX1BP1 ADGRG1 UPRT DHX16 MAP3K9 BANF1 UBE2I AAR2 FANCA PARK7 ARID4A PACRGL EDEM2 PEG10 ZCCHC9 PSEN1 BPTF NHLRC3 SEC61G ZNF641 TXNRD1 DAP3 TUBB ARF1 PRELID3A MIER1 GON4L SIKE1 TLE1 SLIT2 CENPW MTRR CNBP RTEL1 MZF1 DAG1 NAT1 HM13 TMED4 ANKRD42 DPH5 CCDC90B RBM14 CRK RECQL NIPA2 INTS14 SCARF1 PDE4DIP FANCL ARPC4 AKT2 MIX23 WDR89 RPP14 SMARCA2 FAN1 NCOR2 NARS2 C6orf136 MEST SLC35C1 ZBTB7B ARFIP1 FAM219A VPS52 USP43 NUB1 MRPL21 NT5C1B NDUFB11 RNASEH1 SLC25A14 MAP4K4 CASP9 ZNF276 CCDC51 MYADM AIRIM FAM47E MRPL10 TOMM5 TUT7 NRM AKT1S1 SPECC1 MED15 AKAP8L ADISSP ZBTB35 ZSWIM8 MAPKAPK3 RBIS LIG1 ZNF761 RFC5 AUP1 CLDN12 ZKSCAN7 SNX12 MDM2 UFD1 AK2 WDR4 SMARCC2 C18orf21 RPP25L NOP56 ST3GAL4 CREB3L4 SEC23B MTFR2 TCN2 CETN3 MAMDC2 BEND7 GGA1 USF1 CTIF TMEM175 TANGO2 DHCR7 ZNF229 SH3D19 ZNF146 C18orf32 CPM NECAP2 CTNS ANTXR2 IFT81 PHYKPL WIPI2 RASA2 IARS1 CLIP4 ALKBH2 JPT1 AKAP9 BMAL2 NLRP1 STRADA WDR26 TRIM17 SMIM22 CDV3 FAM3C UBE2J2 CAAP1 BCL2L11 MORC4 ADPGK IMPDH1 GGT1 IL4I1 PER3 NEMP1 MCM8 AHCYL1 POLD4 MSTO1 ELOVL1 HILPDA PPIE MED21 TRIM24 SNRPD3 FASTKD4 BBS4 POLR1H ORC1 XRCC4 CTSL NUF2 RWDD3 LETMD1 APEX1 ARHGAP26 ATG16L1 RANBP6 KRT8 BAG5 DDIT3 BCS1L GLRX HUS1 DOCK7 STOX1 METTL6 SUV39H2 TNRC6C SLC10A3 SNX21 IKZF5 PRKAR1A FAM193A DMAC2 CES2 ERICH2 ATP5MF LTAP1 ATP8B3 ACSF3 AADAT RAB34 AFG2B RPL6 C19orf47 FUT2 VCF2 ODF2 MLLT10 RB1CC1 CCDC136 MRPL24 ALG13 BICD1 PHOSPHO2 ENPP2 SEC14L1 EIF3C BORCS5 ZMYND8 NKIRAS2 GLIPR2 C20orf96 PMEPA1 ART5 FBXO43 ZNF248 RAB13 SH3YL1 SLC25A25 OXLD1 TTLL3 PSMA4 TAF1 ANKRD10 CHMP1A METTL13 MYCN RBM10 RSPRY1 TMEM205 PIGG CLCN5 UQCR10 PPT2 PTBP2 SINHCAF FGFR4 CDC25B TAMALIN CENPK PLCB2 NEIL1 PICK1 WDR83 ESRP1 CLEC2D STK25 GAR1 CCND3 PLRG1 PARP9 LMLN THTPA QTRT2 ZNF511 N4BP2L2 SNX3 MARVELD3 MADD ZNF689 TRERF1 FZR1 MLF1 LRRC23 IFTAP ZNF227 RANBP3 KRIT1 EEF1D PHRF1 MKNK1 MICA SGO1 PPFIA1 FECH HNRNPM BTF3 PPFIBP1 EPOR PABPC4 DOK3 LDB2 CDON MRPS27 CNTROB CARD14 DFFB TMEM128 SERHL2 CNKSR1 MLH1 RAB15 TUG1 TRMT2B AIF1L ENOPH1 MRPL55 CLTC PIGBOS1 MRPL9 SHF LPXN MRE11 CABYR MIS12 PPP1R2 BOC AURKA VEGFA SLC36A4 YPEL5 TM2D2 HEY1 NDRG2 MT1F KMT2A NUP155 ELN NDOR1 ERBB2 AKAP3 P2RX4 C1orf122 TAF12 DDX17 CDK18 NCOR1 MFAP4 MIB2 OCIAD1 PTPRU EIF4B ZSCAN9 VPS45 AFMID ZNF566 CUL7 SYTL3 ATPSCKMT EXOC1 CHD9 SUCO NDUFV1 CNN2 SLC39A9 SUPT7L MLKL PMS1 CTSB NPL PHF8 HAP1 ZNF827 COMMD6 ELOC RPS14 CYBC1 HAUS4 KCNK2 PAN2 FBXW8 AGTRAP ITFG2 OS9 TMEM147 ZNF34 TEX9 TM4SF19 TMEM169 TCF7L2 MEN1 SNX10 CDK10 SPINT1 HNRNPU CCDC80 IKZF2 SLC35B3 USP5 GSKIP CCDC32 TRIB2 ZNF37A ALS2CL PASK STMN3 TDRKH ITPRID2 AP3B1 SLC37A4 PPOX KYAT1 PCSK9 HCCS HSD17B10 ANKLE1 DGLUCY SCN4B HMBS FLNB ABTB1 DNAAF19 PPP1R9A TBCE MORC2 DERL2 ZGPAT SLC50A1 CREM SAMD9L SMIM29 PAK4 TAF15 DNAJC16 NUDT12 PSMC3IP AP1G2 ASB9 SIRT3 ZDHHC4 NDUFB8 CCNO STAT6 FLAD1 SYNCRIP C16orf95 EIF6 KLF7 SNX2 GPR107 NAPRT TTPAL PCMT1 CLDND1 PAIP1 SP100 TSPAN4 TWF1 PDHX GDNF TYSND1 SMIM30 MFSD12 CCDC74A FASTK KLF6 CPNE1 CAPG ACSF2 CEP41 RBM12 SLC66A1 B9D1 GBF1 CDC42EP3 TTC23 ADAR CD151 YBEY BMP4 MICAL2 COP1 YIF1B FAAP100 HYOU1 MEPCE CSRP1 RPA2 DNAAF3 UBE2T TMEM126B NOL3 STARD3 KPTN BRD8 AP5S1 WNK1 THAP5 SH2B1 LDAH PIP4P1 ACTR6 NUP98 PLEKHB2 DMKN RPL13A PPP2R5E SNX14 UQCRB FAM185A NF2 INTS7 FASTKD1 SPATA6 RFX5 DDX11 SLC11A2 STAT3 PTGES3 GMNN DEDD2 CRNKL1 PTPDC1 RPUSD2 IQCN EGFL8 MED4 MFAP3 IL32 RMP64 TSEN15 C15orf40 TMEM177 PARN FHIP1B HES4 SIGMAR1 ZRANB3 SLC22A17 PQBP1 ATF7 PIGA AKR1E2 TSSC4 MAFF SPIN2B HPS4 TRO LYRM2 ATG9A OSBPL5 GABPB1 AFF2 FNDC3A CSRP2 TMEM80 CWF19L1 BUD23 ZNF135 TLE3 SLC39A11 MRTFB GEM MLX PTPN13 SKIC8 ZNF707 TRIM13 ECI1 ARHGEF40 C18orf54 RUSC1 PRNP TMCO6 MRPL11 YIPF5 ARHGAP22 FAM111A CDK5RAP2 RABL2A STRA6 NFU1 CCNC UBE2D3 ERI3 ZHX1 KAT6B MTHFSD PRAME DKC1 EDA TAF6 CLEC16A AFAP1L2 UBL7 PGS1 RNF185 SPRY4 ZCCHC7 DBI MAP3K4 PIDD1 RPL38 PSMD10 METTL23 SDCBP TCEAL1 ARMCX2 PRG2 HMGA1 NAA10 ATP6V0E2 PHC3 TJP1 DENND5A TTC1 IRF2BP2 ABHD11 TMEM9 FIBP ZNF33A CARS1 TTC31 PBX4 CCT8 PLD3 MCM4 KXD1 CLASRP CYB5D2 PPP1R8 ALKBH8 ZNF260 MAPK10 KIAA0513 USP1 POPDC3 THBS3 AMZ2 SETDB1 ADAM15 CBFB USP8 LAT2 SEMA3B ZNF84 RPL17 DEF8 BRPF1 NOL8 GPX8 DCAF1 PRPS2 SKA1 TSN NPEPL1 CASP8AP2 ZNF610 ORC6 ERCC2 CANX CCAR1 UPP1 BPHL LYN AAGAB CPXM1 DCTD PUDP HAUS1 WNK3 UBE2V1 TANC1 RGS5 MCMBP KDM6A RMI2 NAE1 TJAP1 SLC43A3 LSS WASHC4 COMMD5 INPP4A ANAPC4 SLC6A9 NSUN4 PRMT5 PEX5 TBC1D7 CELF2 PITRM1 ZNF24 U2AF2 BACE1 ARL6IP4 RDH13 CNTLN ATP2C1 FGFR2 ATG101 TRAFD1 CAMK2D ATF6B ZFYVE27 DHX40 PPP1R3F POMT1 UBE4A CALD1 NRP1 BATF2 BEX2 RO60 TSEN34 C12orf57 PEMT ANAPC11 LTBP3 RNASEK TFG AKTIP ACOX1 RSAD1 RNF7 ZNF266 MAPKAPK5 MBD4 NUDT4 ATOSA POLM PARP2 UCKL1 FXN SEC31A FRMD6 NTMT1 USP46 TSNAXIP1 BANP ACTL6A MRPL52 ANAPC16 PSMA6 PLAGL1 HNRNPH3 FRMD5 ETF1 NR3C1 TEAD2 ATAD2B CKS1B TRAPPC6A TNFSF13 KRABD4 TRMT10B MIA2 EFCAB11 ZBTB17 PSME1 DIS3L2 NFIL3 SUPT20H GLT8D1 SLC35G2 GSTCD ENY2 TMEM218 ZMYM3 PRKD2 CPT1C ZNF195 RBMS1 DSP CLP1 NRP2 ERC1 GTF3C1 ARMCX5 PIF1 TMEM138 RPL41 ENO3 EOLA1 STX4 HARS1 SEMA6D ANKRD6 MBD3 GDAP1 COPB2 VDAC3 HPS5 ZNF302 SENP1 AMN1 PIR HDAC9 DMXL1 U2AF1L4 GPR162 WDR20 EIF1AD ALG3 TRPT1 NUDT1 SKA2 SPIDR ZNF688 ZNF43 ARSA APTX DAPK1 NPHP1 THYN1 CAPS MRPS14 RAP1B GPN3 PAQR6 CSNK1A1 SLC9A6 TCAF1 UPF1 SPATS2L CEP170 CCDC120 ODC1 CARF ZFYVE19 DCAF4 POLL EPB41L2 GOLGB1 CYB561D2 TRIM69 CCDC66 RCC1 ATG4C PUM1 POP1 MTRES1 DDAH2 JADE2 VANGL1 CRCP HCFC1R1 PFDN6 GAPVD1 SLC12A9 HYI ATG4D RPSA FAM227A PTPMT1 ATP5MC1 VPS29 BAG6 HMGN3 PCDHGC3 GLYATL1 GRINA ZC3H14 PRKCSH ZNF638 PGAP2 BCL2L10 OSBPL9 TMEM230 CDIP1 METTL5 SCHIP1 PLPPR2 ZNF557 JADE1 SMG7 SHISA5 BCL7A TAGLN RPP21 JKAMP JMJD4 COASY ATG4B TUBA1A EPS15L1 PBK NECAB3 VCPKMT SERPINB8 PPCS LSM5 TNFRSF18 GLMP TFDP1 NAA60 BCL2L12 IDUA PPAN-P2RY11 CIZ1 SUMO3 NTAQ1 GPRASP3 ANXA2 PIGT NMRAL1 WWOX POLR3F SPART ZNF341 LRBA ST6GALNAC6 YAP1 GALK2 TSPAN17 ST3GAL3 ABCG1 NCOA3 ISG20 MED20 ADAMTS13 TSLIG2 IKBKB NEURL4 ZNF33B TRNT1 NFATC4 CCDC7 BABAM1 P3H1 NUDT16L1 MYB ANAPC15 HSD17B4 SNRPB2 POLR1B GAA ACTG1 PTK2 IRF3 CHCHD7 TRAPPC2 TRAPPC3 WHR1 RHNO1 KIF2A MITF KDM2A PRDM10 RCAN3 ZNF234 SCNM1 CHRNA5 CNIH2 BZW2 SMARCB1 HEXIM2 YWHAZ NDUFAF7 ZSCAN26 NDRG1 PML RNF170 TMEM106C VPS36 CFL2 CHCHD5 MORF4L1 COPS7A DCAF11 PLPP2 ZNF621 SKIL FBXO44 RNF146 NME6 GEMIN8 MOCS2 CAMK2G RABL2B POLG PACS2 LAMA4 IQCC RUSC2 SLC44A3 ZNF101 PWWP2B CRELD2 GNL3L TGDS INPP5J ZSCAN18 TRIM3 THUMPD3 UBE3B MID1 SNUPN INTS8 RAD51C ACY1 CYRIB DUS4L LARP7 AGER SLC38A1 PEA15 VIPAS39 NOP2 RBBP8 CHLSN CTNND1 CKAP2L RPL10 G6PC3 DBNDD2 ANAPC10 CAP1 CLINT1 FIGNL1 CPSF7 CNST HERPUD1 TIRAP BRCA1 PDCD6 TMEM70 TPD52L2 RPS15A MDP1 C1D TMEM170A PEX1 UCK1 DDX46 GAK ATP13A2 ZNF79 PAXBP1 HMOX2 TMEM254 SSR3 RAB29 PKM ZFAND1 RBBP5 CENATAC MFSD11 MSH5 SNX17 POLR2H GSTK1 SS18L1 STX10 SERPINB6 HYDIN SAMD8 MRPS2 C17orf58 TRIM45 EEF1AKMT2 ASIC1 ZNF285 TCEAL3 TOP3B ZC2HC1C TCEAL4 RAB23 OTUD5 TADA3 BDNF FKRP ACAA1 ASTE1 TYW5 GORASP1 CYREN STIM1 TXNL4A PLD2 MED18 PLAU ZNF669 POLR1G PVR ADGRG2 TCF4 RAB5IF ULK3 EZH2 MAP4K5 ADARB1 TSLIG1 MTRF1L STARD4 AFDN FUS RNPS1 ATP5PF DYRK1A PLEKHH3 ATP6V1G2 ZNF550 ZNF816 SFI1 CNOT1 ELOVL7 TRRAP BCAR1 NKAPD1 DMPK HINT1 TBC1D22B RNASE4 TNFAIP3 GNL3 ZNF627 ZNF664 GMPR2 CHST11 CSPG5 FGFR1 USP19 PPP4R3A BCL2L1 NAT9 RAN TTI2 ADD1 TENT2 ZNF502 ZCCHC17 FBXL6 CUTA EDF1 RAB43 SLC52A2 CFAP97 ZBTB48 HOXA1 IFI6 PHETA1 CPVL PEX11B OSBPL3 GORAB DNAJC19 SRRM1 HELQ PRC1 RAD52 ARHGDIA FAM193B APOE TGIF1 MCAT PTGES2 CDK11B ATP5F1A

Column: 41598_2022_24147_MOESM8_ESM.xlsx-WT37__hFK3-GeneID; 41598_2022_24147_MOESM8_ESM.xlsx-WT37__hFK3-geneSymbol
Caption: Supplementary Table S6
Genes (1259): PUM1 DNAAF19 ZNF827 FAM111A FIGNL1 NOP2 CHST11 STIM1 DCAF11 TUBB PPP2R5E CDK5RAP3 ZSCAN26 SLC37A4 TPM1 TSPAN17 ARSA TMEM218 DAZAP2 ZNF454 IL32 ZSCAN9 FOSL1 APOM PWWP2B MZF1 POLR1B SLC5A6 LRRC23 STARD4 PCDHGC3 ZFAND1 ALS2CL TRPT1 PICK1 GDAP1 RNASEH1 UPP1 NRXN3 CARHSP1 TSN NUB1 RUSC1 EZH2 FZR1 HAUS4 CTIF TAF12 PHYKPL SP100 PPP1R9A RBMS1 CEP170 TMEM138 EIF4ENIF1 FANCL PUDP MADD PLRG1 SEC14L1 USP43 HINT1 POLR2F MRPL11 BAG5 CYP2C8 TGIF1 PMEPA1 POLR1H ZNF610 APEX1 ULK3 RPA2 MARCKSL1 ZNF202 SLC66A1 DDX11 MORF4L1 BMP4 DUS4L SCN5A POMT1 IL4I1 TMED4 BCL2L11 SH3GLB1 GPX8 TSNAXIP1 MIS12 EPS15L1 ZNF85 TNFAIP3 NAT9 CDC42EP3 ZRANB3 ERCC2 ATP13A2 MLH1 RAB43 ZHX1 FKRP DDX46 ZCCHC17 LMO1 GAD1 ATG9A HSD17B10 IMPDH1 EDEM2 ADGRG1 IFI6 RDH13 PSMA4 POPDC3 BDNF PIDD1 SKIC8 CCDC51 PRKD2 GSG1 NFKBIL1 MRPL10 KPTN PHETA1 HMGA1 ZNF707 HEY1 VEGFA TMEM170A ZNF674 FBXL6 FIBP ZNF816 POLM ISG20 TAGLN PLAGL1 CEP164 NME6 RPL17 ATG4C CTNS TOM1 PTPRU INTS8 PKM CDIP1 PEA15 SHISA5 ATP5F1A NLRP1 WDR89 TRIM24 ATG101 NXF1 FAAP100 MYNN RACGAP1 NAT1 WDR26 PTGES2 USP46 DENND4A DIS3L2 EDA ZNF79 CTSB TRMT2B DGLUCY ASB9 FAM107B GABPB1 RFC5 GON4L SLIT2 VPS36 GRINA AKT1S1 GMNN EIF4B SLC25A25 NCOA3 RPSA MAPK7 SEMA3B HCCS NCOR1 TYSND1 PBK SLC39A9 WNK1 SLFN11 MSH5 EGFL8 RANBP6 KLF6 BCAR1 SCARF1 UPF1 KYAT1 C20orf96 ELOVL1 BABAM1 LIG1 C1D MIER1 ERCC3 TJP1 CNTROB SMC2 UBE2D3 ZNF135 TOMM5 NCK1 CLK1 DENND5A STX16 RPL13A NECAP2 CLDN12 HSD17B4 CRCP RPP25L RBIS ING4 TBC1D22B SEMA4A RPS15A LRBA ZNF33B PHF8 RTEL1 SUPT4H1 CSRP1 ANTXR2 CTSL NETO2 POLR3F UFM1 SLC6A9 CNBP LMNA STMN3 NCEH1 TEX9 FGFR4 SLC11A2 ATRAID MYCN GAA OSBPL9 JADE1 TAF6 TMEM126B ENOPH1 CCNO TDRKH PAN2 NTMT1 UBE3B VDAC3 MED18 HEXIM2 PHKG1 RAB13 C18orf54 FGFR2 CHCHD5 SRRM1 NPHP1 ATXN2L MAFF PRPS2 NDUFB11 AHCYL1 PTGS1 SLC24A4 MFAP3 RASGRF1 DMPK TMEM175 CNOT4 CRELD2 MFSD12 BCL11A POLL ZNF101 DKC1 UBL7 HNRNPH2 IFT56 ETF1 NAE1 RPP14 RBBP5 INTS7 GAPVD1 ZNF566 HELLS TOP3B ACTR6 CTNND1 PHPT1 PRELID3A ZBTB35 CHCHD7 ANAPC4 ZNF664 ADISSP PIR LETMD1 CASP8 CAMK2D VPS29 ITFG2 OGFOD3 PSMD10 RCAN1 ZNF341 NEURL4 RAB29 KCNK2 P3H1 GALK2 NIPA2 HMOX2 FDXR THTPA LIN54 ZNF234 FASTKD2 SHF SPPL2B TJAP1 WDR83 ZNF24 NLRX1 ARMCX4 SH2B1 SPATA18 DIDO1 ZNF557 PTPN13 PITRM1 HM13 TAF1C SDCBP TM2D2 CFAP251 CAMK2G THAP5 TRIM45 ZNF37A PPAN-P2RY11 KHDRBS1 CSPG5 PLEKHH3 KMT2A EPB41L2 PEMT IKZF2 COMMD6 RBM12 ATAD2B CYREN SERPINB8 CDK5RAP2 NDUFS5 SLC35B2 U2AF2 SNX17 BPTF COL18A1 DERL2 CENPK ZNF559 ORC1 HYOU1 TNRC6C GPR107 VANGL1 CANX CCND3 MBD4 SENP1 ZNF84 ZNF550 TMEM254 C1orf122 PMS1 AADAT SS18L1 ALG13 CD151 DDIT3 RAB18 MLLT10 C18orf21 BOC DYRK1A SYNCRIP ALKBH2 CAPS TANGO2 HPS5 TBCE TTLL3 PARK7 ZSWIM8 YAP1 UQCR10 CENPW FASTK YBEY RCC1 PACRGL FASTKD4 PHC3 SIRT3 PAQR6 ACSF3 JMJD4 ALG3 KREMEN1 DOCK7 LTBP3 ACSF2 TXNL4A NDUFB8 NARS2 CARF SIKE1 METTL13 RHNO1 NDUFV1 PTGES3 GSKIP BANF1 USP19 EMC6 ZNF180 AAR2 PSME1 ATP5PF PPT2 GLT8D1 AFDN HERPUD1 LDAH C6orf136 PDHX MAP3K4 CDK11B ARHGDIA PACS2 EFCAB11 PARP2 ATF7 UBE2T NECAB3 FAN1 ANXA2 PAIP1 ITPR1 ARMC5 SMARCA2 CLCN5 HNRNPM ATOSA ZFX ODF2 ZXDC ACTL6A KIT INTS14 MED20 ZNF334 GAR1 CASP9 SKA2 RAB34 ZBTB48 VCF2 TMEM147 MED4 COPB2 SCNM1 ARPC4 CCNC ALKBH8 DENND10 SPATA6 CAAP1 HAUS1 SMARCC2 MICAL2 CD40 TSEN15 TTC31 SUV39H2 TCN2 SPRY4 GNL3 MIB2 CBFB ARFIP1 IFTAP WHR1 N4BP2L1 AFMID FANCA GEMIN8 POLR2H TRIM7 OSBPL3 QTRT2 RNF185 DAP3 RBM10 SPECC1 GSTCD SPIN2B PCDH7 GOSR1 AKTIP SNX21 CHD9 IFT81 ZCCHC7 STK25 ADAM15 CPXM1 HELQ SLC22A17 ZNF638 NAA60 SLC50A1 DDX17 ENO3 PLD3 CELF2 FAM219A ATP6V1G2 OXLD1 MRPL52 CALD1 METTL6 OTUD5 HDAC9 ZNF43 DAPK1 MBD3 IKBKB GORASP1 PLS3 RAB5IF MOCS2 ZNF511 DCTD SIGMAR1 TMEM9 PARD3 DHCR7 MDP1 MIA2 CCT8 TAMALIN ZNF630 LARP7 ZDHHC4 ANKLE1 SSR3 TMEM205 SMG7 P2RX4 PIP4P1 AP1G2 SUPT7L ZNF512 ZNF669 MFSD11 USP8 ZNF484 AMZ2 UFSP2 DMAC2 PEX5 HILPDA UQCRB DNAJC16 ODC1 HES4 B3GAT3 MICA CKS1B TPD52L2 PGS1 ZKSCAN7 CKAP2L SPART MED21 CCDC74A FLNB SGO1 APOE ZNF276 RABL2A OCIAD1 EXOC1 LSS NDUFAF7 PRDX1 RPP21 MID1 ABHD11 PARP9 ATP8B3 ARMCX2 RECQL MRPS14 BUD23 SCHIP1 BCL2L1 RCHY1 GSTK1 VCPKMT PPFIBP1 POLR1G FAM156A SFI1 MEST CRYAB BCL7A AFAP1L2 AKT2 NREP PPOX DBNDD2 STRADA DNAJC19 PER3 DNASE1L1 TUBA1A DEDD2 PML TRIM13 SNX14 MORC2 SPIDR DSP RPS14 STX10 ERC1 PDCD6 EIF6 FRMD6 MEN1 HPS4 CCAR1 ATP5MC1 AGER SMARCB1 TRIM3 TBC1D7 C16orf95 CSRP2 SETDB1 CPVL RAD52 SNX2 USP5 PPFIA1 CETN3 PSMA6 LTAP1 FAM3C AP5S1 FECH CAP1 ARHGAP22 G6PC3 CHRNA5 RAN DPH5 PLCB2 CDK10 ALDH18A1 TRPS1 JPT1 MID2 RSRC1 WASHC4 SMTN PSEN1 PPIE GGA1 WDR4 SLC38A1 ARHGAP26 SYTL3 TCEAL4 ZNF260 SEC61G TWF1 ZBTB44 PFDN6 NUDT1 THUMPD3 AUP1 STOX1 RPL10 LSM5 EEF1D PLAU RSAD1 CPT1C PEX1 CYB561D2 ZNF501 ACAD9 AIP FAM227A PHOSPHO2 TSEN2 ANAPC16 TSEN34 NPL OSBPL5 POLG PCSK9 RABL2B CLASRP CAPG ATP2C1 ERBB2 MRPL21 UNKL ZNF761 PIGG SLC45A4 MAPK10 FNDC3A RAD54L ASTN2 CCDC32 PCDHA10 KIF2A RWDD3 C15orf40 TRAFD1 GPN3 NDRG1 BZW2 CIZ1 MAP4K4 SOX6 CLEC16A STARD3 NMRAL1 ANKRD42 PTK2 BRD8 ZNF688 IFT52 TGDS RAD51C CCDC90B BMAL2 KRIT1 MSTO1 CSNK1A1 DMXL1 GPS1 GULP1 TMEM128 VCAM1 AFF2 ABTB1 SSBP1 VPS52 LPIN3 ZNF641 AAGAB SNRPD3 SDR39U1 ZNF621 C18orf32 ABCG1 CDC25B USP9X MAPKAPK5 FAM3A CRNKL1 NME4 CCDC7 TMEM70 C19orf47 HYI NTAQ1 GNB3 PLPPR2 NAPRT GOLGB1 MLX APAF1 HMGN3 COP1 TRNT1 PRDM10 TCEAL3 UBQLN4 AKR1E2 BCS1L CYBC1 FGFR1 FUZ CWF19L1 AKAP9 MYB TADA3 CREB3L4 PPP4R3A ZFYVE27 CDON USF1 CCDC120 TLE1 CNKSR1 ATG4B ITPRID2 CPNE1 ADAR SNX12 SUPT20H ARMCX5 UCK1 CDKN2B SKA1 AP3B1 TRO TSPAN4 SMIM30 BTF3 LYN LDB2 CUTA ATG4D SLC43A3 NFATC4 SNRPB2 PAXBP1 GBF1 CNN2 UBE4A ANAPC15 TTI2 TXNRD1 CFAP97 ZBTB17 RSPRY1 ACOX1 ATPSCKMT RB1CC1 NFIL3 CREM FAM193A PQBP1 MTCH1 SINHCAF TRRAP UBA52 CUL7 TRAPPC6A AIF1L MRPS27 YPEL5 NDRG2 PBX4 APTX MRPL24 PRMT5 MTRR FLAD1 POLD4 ZFYVE19 ATP6V0E2 PEDS1 INPP4A KXD1 MTRES1 LPXN MITF DHX16 ZNF518A BBS4 MRE11 RAB23 PRKAR1A UBE2I DISC1 PRC1 BICD1 SLC12A9 YIPF5 STX4 PCMT1 THBS4 SMIM29 ADAMTS13 PHRF1 CPSF7 SNX3 ANAPC11 FRMD5 TTPAL MRPS2 ARL6IP4 TANC1 NR3C1 C17orf58 PLD2 VRK2 UBE2J2 BORCS5 RANBP3 PLEKHB2 THBS3 WDR20 GPR162 GORAB METTL5 ECI1 TCF4 C12orf57 ENPP2 MTFR2 CYB5D2 CHMP1A SNX19 OS9 CCDC136 FUS CPEB3 ST3GAL4 GLIPR2 STOML2 TTC23 WIPI2 HNRNPC NUF2 WDR73 TIRAP PPP4C UBAP2L MLF1 CCDC66 THYN1 KDM6A ZSCAN18 VPS45 ATG16L1 ADAMTS14 HNRNPU CLINT1 SLC39A11 AK2 KDM2A NAA10 EDF1 PLIN2 JKAMP TAF1 ZMYND8 LAMA4 KHNYN TUT7 NUP155 CEP57L1 TESC AURKA FAM193B PIGBOS1 ZNF229 PSMC3IP ZNF34 CNIH2 ZNF837 RPL6 SUCO TMEM106C YWHAZ XRCC4 KAT6B ADRM1 GPRASP3 SKIL VIPAS39 TRERF1 SF1 ZFP90 ARHGEF40 LSM1 NSUN4 DFFB CCDC80 PARN MTRF1L HUS1 SLC52A2 GTF3C1 CYRIB ENTPD4 ERI3 SLC9A6 CRK PPP1R2 ENY2 PRNP MT1F ZNF195 RBM14 TTC19 RIOX2 NUDT4 DAG1 TMCO1 HAP1 RNASEK BPNT1 RMP64 ZKSCAN8 RUFY2 STAT6 COX14 ZNF266 SAMD8 CHLSN ORC6 TFDP1 EOLA1 KLF7 ZNF248 PABPC4 PTBP3 RNF214 DHX40 AKAP8L SLC35G2 SEC31A NUDT16L1 EIF1AD TTC27 TRIM5 CNST RMDN3 FHIP1B MAP3K9 ELMOD3 STAT3 ADPGK ZC3H14 RPL38 CALHM2 RPP38 TMEM80 PPP1R3F GAPDH MCAT PASK NF2 ANKRD6 ACAA1 ATP5MF BAG6 NEMP1 SERPINB6 TRAPPC3 FAM47E MAP4K5 TYW5 IDUA NRP2 TTC1 PPCS SEMA6D ZCCHC9 BRPF1 CES2 TRMT10B CENATAC DGKA TLE3 CXXC1 RAB15 MIX23 MYD88 TAF15 DNAAF3 GAK PEG10 ZNF689 RFX5 ARL13B AIRIM TCEAL1 NKIRAS2 DEF8 NRP1 SH3YL1 MAPKAPK3 TENT2 CDV3 UPRT SERPINA1 METTL23 BACE1 ZCCHC10 GDNF EEF1AKMT2 IQCC MFAP4 PIGA BCL2L12 IRF3 ASTE1 BEND7 CFAP410 RASA2 POP1 ARF1 CLTC GMPR2 ATF6B TCAF1 UCKL1 ELOC GGT1 TUG1 CPEB2 COPS7A TAX1BP1 FBXO44 TEAD2 PDE4DIP SLC35B3 YIF1B AMN1 CFL2 MDM2 MED15 TMEM134 SPATS2L NKAPD1 CNOT8 GEM NEIL2 MKNK1 RAP1B ERBIN RBBP8 ZNF302 U2AF1L4 TFG DDAH2 IARS1 RNF7 TCF7L2 LYRM2 FBXW8 ZMYM3 ANAPC10 GNL3L MORC4 IRF2BP2 WWOX AFG2B HMBS PIGT ST6GALNAC6 TSLIG1 RNASE4 SLC36A4 GLRX RUSC2 ADD1 SLC10A3 SEC23B PVR TMPRSS5 SPHK1 NUDT12 BRCA1 NOL8 ZNF146 COMMD5 TEX264 ACTG1 HARS1 ZNF227 MCM8 NOLC1 HES6 MRPL9 DCAF4 UBE2V1 NEIL1 ABCB8 KRABD3 N4BP2L2 SLC39A7 PAK4 RNF146 NRM SH3D19 ZGPAT TNFSF13 RGS5 ADARB1 ARID4A IKZF5 CARS1 RPL41 ARL5A CABYR NFU1 KRABD4 PGAP2 CEP41 COX7A2 NCOR2 UFD1 SUMO3 MRPL55 PRKCSH ASIC1 NUP98 CNOT1 RNPS1 CAB39 TMEM230 MCMBP CLDND1 RCAN3 FXN AGTRAP BANP NOP56 HNRNPH3 B9D1 PNMA8A SERHL2 PPP1R8 CNTLN PEX11B FAM185A TEDC1 LYPLA1 ZNF33A RAD9B

Column: 41598_2022_24147_MOESM9_ESM.xlsx-hFK1__hFK3-GeneID; 41598_2022_24147_MOESM9_ESM.xlsx-hFK1__hFK3-geneSymbol
Caption: fetal kidney development, as well as for quantifying inclusion levels in all transcriptomes (Tables S3–**S7**)  Supplementary Table S7
Genes (515): SLC10A3 SIMC1 STX10 COASY ZNF281 NSD1 DCAF7 DAZAP2 ORC2 TWF1 TMEM41B DERL3 PHPT1 CHAC1 MAST4 UXT IL32 PTTG1 QSOX1 PPCDC TRMT2B RBM19 TRMT112 AGER MYADM EPHB2 BDNF PRKD2 CANT1 ELOB NDUFS2 WTAP SPRTN MRPL30 STX4 PSMD13 GLG1 ZNF12 DNAJC4 EFHC1 MRPL52 MYEOV STX16 SEC14L1 ADARB1 ABL2 C11orf24 TMEM138 NDUFA2 ENOSF1 SHROOM4 GAA AMBRA1 PRRT2 CIART ARMCX4 CYP3A5 NDUFB4 TK2 ARFRP1 ACADVL PDCD6 MYBBP1A USP20 SRSF1 MED22 ACTG1 SPIN2B POLR3H OTUD5 NISCH ATP5MC3 FKTN ATXN2L NOMO2 STRADA DELE1 DFFA NAPB BICD2 CCNT2 PDK1 ALDH4A1 DNAJB2 CIZ1 NEK1 KAT5 GOSR2 TMEM147 ITPRIPL2 APOL3 C19orf12 KAT8 RASSF7 BRWD1 CCDC28B BET1L C21orf58 TSEN34 GMPPB HLTF CMTM4 CDCA4 CCPG1 CSTF3 DHRS12 OTUB1 PCID2 HS3ST3B1 PLEKHG5 C2CD5 INVS TMEM231 AMZ2 MTMR11 ULK3 GSTK1 TRIM13 NFATC4 NIPBL EDEM2 MIER1 INTS15 MEX3D VAMP1 SF1 DIS3L2 NT5C3B BCKDHB NFKBIB CCDC125 MAPK11 HNRNPLL PDCD2 DNAJB12 VIPAS39 ATP6V0B PPIL2 ZFP36L1 ZNF747 ZBTB10 H2AJ SRSF2 CSTPP1 HRAS KIF18B ABLIM3 CREBZF MTF2 ARHGEF4 PQBP1 NXF1 KCNC4 ZNF438 LDAF1 IDH3G GAREM2 ZBTB7B CDK5RAP3 ZNRD2 THEMIS2 EGR2 RABGGTA U2AF1L4 SUMO1 HOXA1 COXFA4L3 TREX1 EEF1B2 PLCD1 ZNF282 RANBP6 DLL3 R3HCC1 TSTD1 GOLGA8A RPL28 ATP5IF1 AEBP2 ZNF226 ENG ACBD4 THYN1 CCDC120 SETD4 UNC119 CTPS1 PRRC1 CLDN19 TULP3 SKIL APH1A RELA BCKDK PSMD11 NLRP2 ULK2 CELF2 TSSC4 SHISA5 RNF103 STYX PELP1 CDIN1 POU5F1 POMGNT1 C14orf132 SLC25A1 CIAO2B UBE2V1 MSTO1 RPL13 FAM3A CASP1 MIEF1 NF2 JPH3 BCL2L11 PRX HYAL1 TENT2 MDK C11orf98 GCH1 DUSP22 GMPR2 CBS AKR1A1 TMEM106A AUP1 SAA1 GPX8 QKI ARMCX6 SLC66A1 RANGRF CD24 CHPF2 GATAD1 TP53 COCH HCFC1R1 MFSD11 LRSAM1 MRPS21 NCDN BCAM EFS VEPH1 CDKN1C NAPA TNFSF13 SLC25A3 POFUT2 LARP1B SMOX PPP2R2B TSLIG2 SMARCC2 TNFRSF10B DNPH1 RELL2 ACAA1 UHRF1 AKAP8L ARL13B NGDN RPL31 DDIT3 ZNF714 GNRH1 SETMAR SLC39A7 XBP1 PIGO KDM2B TTLL3 HSH2D USP39 ARHGAP33 SLC30A7 LMNA CDC16 VPS28 WRAP53 ZBTB35 ID1 FN1 JRKL C18orf21 SH3GLB2 FILIP1L RAB24 ACBD5 UFM1 VASH2 ATP2A2 ARFGAP1 CLK1 SLC41A3 NFKB2 LUC7L3 CCDC107 SKP1 AP1G2 FXYD5 DYRK1B PAK6 HNRNPM RUSC1 GLYCTK ZBTB21 VAMP4 HES4 HDAC8 AMACR BTBD3 LRTOMT DNHD1 ZCCHC18 DUSP18 ARSA REC8 PIN1 CUTA INTS6 SLC11A2 TLCD5 ELP5 KCNK7 CIRBP ERCC2 MCL1 EARS2 TMEM175 DDAH2 SYNM C14orf93 DET1 NECAB3 C5orf24 CPT1B CXCL12 PIANP SRSF8 TOR2A MAF RECQL CDCA8 OGG1 TMED4 DKC1 SCAF8 AMT ARHGDIA STON2 SNRNP27 SYTL3 CD59 FIGNL1 NSUN5 IRX2 TGOLN2 RPL41 CDK17 PSME1 ZNF248 WDR89 CD274 UBXN1 METTL17 RTL8A TRIM14 SCRN2 ATP5F1D FNBP1L TRAPPC11 TSNAXIP1 EIF6 ATG3 ZFAND2B BIRC3 EFEMP2 OXSM SLC33A1 NOP14 MCM7 CTNS SPNS1 ST3GAL1 PTPRO ZKSCAN1 JRK ARL6IP4 DMAP1 MRPL35 RND3 MOGS RPRD1A GALNT16 NAP1L1 MRPS12 BAIAP2 JKAMP RECQL5 STIL FRMD5 NKIRAS2 PARG MED23 ANO1 GCDH HSPBP1 PHF8 OXLD1 PER3 TMEM205 B9D1 TAF1C THAP7 CRB3 URM1 PDHB PDE4D ZNF621 MICAL2 PHYKPL TCF3 MAP7D1 GTPBP3 IL17RC MSH2 PTPMT1 PIP4K2C HPN NUDT16 ZNHIT6 TTI2 PYCR1 TP53I3 MED8 SS18L1 SERF2 TMEM9 ZNF385B NGRN KLK5 ZSWIM7 ZNF154 CIAO2A TRO TAOK2 NR2C2AP BAD PPCS VCPKMT C1QTNF6 GPX1 ELMOD3 RABL2A SLC35H1 RUFY1 PTGES2 PLPPR3 POLR1H HUS1 CSF1 THUMPD1 MRFAP1 TUBB BSDC1 THTPA MCRIP1 NAPEPLD HMGN3 SLC35F5 ATF3 ZWINT RAB29 PHF6 RPL17 FPGT NEIL2 SNX21 P3H1 CCDC88A METTL5 PLK2 CCNG1 PML FLAD1 CDK2AP2 SRSF10 NUP43 PPP1CC TYMP PJA1 JUP BORCS7 MAP3K12 TRMT2A LSS PRSS23 IP6K2 CTNNB1 CD164 TRIM5 ABHD11 CKAP2L ITGB6 SF3B1 RPRD2 SLC5A6 FZD6 DCTN1

Column: 41598_2022_24147_MOESM9_ESM.xlsx-hFK1__hFK2-GeneID; 41598_2022_24147_MOESM9_ESM.xlsx-hFK1__hFK2-geneSymbol
Caption: fetal kidney development, as well as for quantifying inclusion levels in all transcriptomes (Tables S3–**S7**)  Supplementary Table S7
Genes (510): ULK3 DMAP1 RECQL CLK1 HSDL1 STYX TTLL3 PYCR1 CHPF2 PTTG1 VAMP4 ZNF385B CCDC120 SMOX AMZ2 CDK2AP2 MSTO1 CELF2 HNRNPLL GMPPB RUSC1 QSOX1 DELE1 ELOB NFATC4 SNRNP27 PSME1 DAZAP2 LMNA CSTPP1 ZCCHC18 CSTF3 POMGNT1 ENOSF1 VEPH1 GOLGA8B GPX1 JRK FN1 NGRN HUS1 DYRK1B ABL2 MEX3D JKAMP CIAO2B MED22 MRPL35 RPL13 LRTOMT CXCL12 APH1A ZFP36L1 BICD2 GLG1 BRWD1 MIER1 DKC1 ZBTB10 BIRC3 HCFC1R1 PLPPR3 ZNF154 NOP14 USP20 HSH2D FRMD5 IP6K2 NDUFB4 AKR1A1 NFKBIB NT5C3B PSMD11 ATXN2L BET1L CYP3A5 GCH1 CIAO2A GPX8 GALNT16 SALL2 PML ATP5MC3 C18orf21 MSH2 CD24 CIART ORC2 ABLIM3 SUMO1 CDCA4 JRKL MCM7 AMACR BAIAP2 RPL41 AMBRA1 AUP1 NAPB ZNF714 CIRBP ARMCX6 XBP1 TP53 GCDH EDEM2 MCRIP1 SKP1 RUFY1 SLC66A1 NLRP2 RABL2A AMT NOMO2 SKIL C5orf24 SLC25A1 NECAB3 SRSF1 PSMD13 GNRH1 CDK17 IDH3G ITPRIPL2 NGDN TMEM41B SYNM HOXA1 GOLGA8A ARFRP1 PHF6 NF2 C2CD5 CHAC1 SPNS1 KCNC4 TLCD5 PLCD1 PPCS JPH3 RPRD2 CBS KAT8 SCAF8 STRADA GOSR2 SETMAR EPHB2 METTL17 PLEKHG7 UBL7 SF1 SHISA5 PDHB SRSF8 MCL1 WRAP53 DFFA EFEMP2 GLYCTK PIP4K2C MRPL52 TNFSF13 BSDC1 ATP5F1D DUSP22 TMEM106A DNAJC4 AKAP8L RPL31 PRX TRAPPC11 PQBP1 TOR2A SYTL3 CDKN1C NEIL2 TSSC4 UNC119 CMTM4 SLC11A2 ST3GAL1 TMEM138 PIN1 VAMP1 C14orf93 CCNG1 RELL2 PELP1 SLC33A1 TENT2 HLTF COASY RASSF7 THYN1 PHYKPL EFS ACAA1 ZNF226 CUTA SRSF10 POLR3H RTL8A B9D1 PLEKHG5 SLC30A7 MRPS12 TRMT112 ZNHIT6 METTL5 TNFRSF10B NR2C2AP MTF2 DHRS12 BCAM TMEM205 VCPKMT HS3ST3B1 SCRN2 PPP1CC UBE2V1 TCF7 NFKB2 EARS2 TRIM13 GSTK1 RPRD1A IRX2 OTUD5 FPGT REC8 RAB24 CKAP2L TRMT2B PPP2R2B ARHGDIA AGER CCPG1 AP1G2 HMGN3 RANGRF MDK UXT ENG PRAME PHPT1 INTS6 MRPL30 THAP7 KDM2B PDCD2 SDK1 SEPTIN4 STX4 SLC46A3 ZBTB7B BTBD3 UHRF1 CTPS1 GATAD1 AEBP2 BAD THUMPD1 ID1 CPT1B ZNF74 POLR1H FILIP1L MFSD11 IL17RC ARL6IP4 SMARCC2 NAPA RPL17 CTNNB1 FNBP1L ZKSCAN1 SPRTN C19orf12 TRO MAF RANBP6 TREX1 TK2 FXYD5 CREBZF HYAL1 TAOK2 MAPK11 CDC16 RAB29 NAP1L1 DERL3 P3H1 STX10 OXSM ZNF747 POU5F1 TP53I3 FLAD1 SLC35F5 PTGES2 PIGO VIPAS39 APOL3 NAPEPLD TMED4 NIPBL TAF1C COXFA4L3 NUDT16 RNF103 SS18L1 OGG1 NEK1 TGOLN2 SH3GLB2 RELA NISCH DCAF7 MED8 TRIM5 C21orf58 TWF1 SPIN2B ALDH4A1 CLDN19 DNHD1 CTNS ARSA HNRNPM EFHC1 PRKD2 MTMR11 R3HCC1 TRMT2A SETD4 CNR1 C14orf132 ITGB6 STIL ZSWIM7 ZFAND2B HES4 WTAP OXLD1 ELMOD3 PTPMT1 TMEM175 TTI2 CD274 U2AF1L4 ZNF12 ANO1 MAP3K12 ATG3 DNPH1 NUP43 PARG MOGS TBXA2R POFUT2 TMEM67 ACBD5 USP39 C11orf24 FKTN ARMCX4 DLL3 MICAL2 MRFAP1 PHF8 URM1 TSNAXIP1 CCDC28B MYEOV CSF1 NXF1 MRPS21 ULK2 VASH2 ABHD11 BCKDHB TYMP KIF18B CD164 CDK5RAP3 BORCS7 TSLIG2 DNAJB2 THTPA UFM1 DET1 ACTG1 UBXN1 RABGGTA SRSF2 TSTD1 NSD1 MYADM DNAJB12 NDUFS2 PPIL2 CCDC88A PRSS23 CCDC107 SHROOM4 CRB3 PCID2 PPCDC H2AJ MIEF1 TMEM9 GAREM2 ARHGAP33 IL32 STX16 CDCA8 FIGNL1 HDAC8 INVS ZNF282 HSPBP1 THEMIS2 NCDN C1QTNF6 SLC41A3 ATP2A2 TMEM147 ZWINT PAK6 ZBTB21 GTPBP3 HRAS ZNRD2 ATP6V0B ACADVL TSEN34 DDIT3 MYBBP1A JUP ATP5IF1 EEF1B2 PRRT2 NSUN5 MED23 GMPR2 PER3 RBM19 CCNT2 EIF6 PDK1 STON2 RECQL5 SLC25A3 TCF3 BCKDK DDAH2 SF3B1 LUC7L3 ZBTB35 FAM3A ZNF280B PDCD6 SLC10A3 SIMC1 ARFGAP1 BDNF ACBD4 TUBB ZNF248 RPL28 DIS3L2 BCL2L11 CIZ1 ZNF621 C11orf98 DCTN1 NDUFA2 PIANP VPS28 PDE4D LRSAM1 MAP7D1 CCDC125 PLK2 KAT5 SERF2 ARHGEF4 NKIRAS2 ERCC2 ZNF438 DUSP18 CDIN1 SEC14L1 SLC39A7 COCH FZD6 OTUB1 QKI ELP5 EGR2 SLC35H1 INTS15 RND3 LARP1B SLC5A6 PJA1 CANT1 ADARB1

Column: 41598_2022_24147_MOESM9_ESM.xlsx-WT11__hFK3-GeneID; 41598_2022_24147_MOESM9_ESM.xlsx-WT11__hFK3-geneSymbol
Caption: fetal kidney development, as well as for quantifying inclusion levels in all transcriptomes (Tables S3–**S7**)  Supplementary Table S7
Genes (492): SYNM ORC2 SPAG6 MRPS12 FNBP1L PRSS23 TTLL3 SLC11A2 UFM1 NOMO2 CBS DUSP18 PAK6 POU5F1 GALNT16 GTPBP3 ELP5 GAA ZKSCAN1 ACTG1 METTL5 MIER1 DERL3 NF2 CSTF3 HUS1 TAF1C BICD2 CASP1 NOP14 EPHB2 DDAH2 INTS6 DNAJB12 PDCD2 PTPMT1 MEX3D RELL2 FRMD5 ZNRD2 HSDL1 TRMT112 MFSD11 UBL7 DUSP22 ABHD11 TMED4 CTNNB1 GMPPB ULK3 ERCC2 OXLD1 MED23 GPX1 RPRD2 SLC39A7 ZSWIM7 SETMAR UXT SLC10A3 PER3 RPL41 TSTD1 TRMT2A ACBD4 DELE1 SEC14L1 RNF103 CDIN1 ELOB TRIM5 TRIM13 ZNHIT6 PRRT2 CCDC88A BCKDHB SIMC1 MICAL2 ARMCX4 ZFAND2B BCKDK FKTN ID1 HMGN3 UBXN1 RANBP6 ZCCHC18 FIGNL1 OGG1 SERF2 BTBD3 ARMCX6 RAB24 SRSF8 OTUD5 STX10 AEBP2 VCPKMT USP20 H2AJ MOGS ZNF248 PCID2 CIAO2B TCF3 STON2 VAMP1 DKC1 PIGO BET1L TREX1 JKAMP FN1 NSUN5 RPL31 RAB29 JUP SRSF2 RABGGTA HES4 NAP1L1 ZWINT MSH2 ST3GAL1 REC8 SH3GLB2 PRX RASSF7 TUBB POMGNT1 GCH1 ZNF154 EARS2 BDNF CCNT2 PDK1 CDCA8 MDK NCDN TULP3 TWF1 KDM2B VIPAS39 PQBP1 PLPPR3 CIRBP APH1A NDUFS2 LMNA IDH3G ZNF714 CREBZF PPP1CC PHF6 PSME1 FPGT AMACR RND3 ZFP36L1 TSLIG2 BCAM DNAJC4 TSEN34 DCAF7 AKR1A1 CDKN1C MAP3K12 AMZ2 MED8 ALDH4A1 TTI2 C1QTNF6 URM1 PRAME ATF3 CIART NDUFA2 TNFSF13 SRSF1 SEPTIN3 SF1 PDE4D CCNG1 TLCD5 CDC16 NFKB2 SLC30A7 ABL2 PHPT1 NSD1 TRAPPC11 CHAC1 SPRTN STRADA MYADM ARL13B ACBD5 CDCA4 MYBBP1A ARL6IP4 AMT SLC66A1 POLR1H ARHGAP33 MRPL30 TSSC4 ATP6V0B TMEM9 SKP1 SCRN2 BORCS7 CIAO2A CLK1 MSTO1 NAPEPLD FAM3A XBP1 PPIL2 MICA PHF8 BSDC1 METTL17 CIZ1 NKIRAS2 GLG1 DHRS12 NISCH POFUT2 CD164 U2AF1L4 TGOLN2 MTMR11 MCRIP1 R3HCC1 GATAD1 CTNS CD24 SYTL3 OXSM TMEM231 MAPK11 CUTA ZBTB35 RPL17 ZNF12 UBE2V1 AMBRA1 EFS C11orf98 TNFRSF10B RTL8A CSK ATG3 NAPA VEPH1 MRPL52 PIN1 AP1G2 FOXO4 RECQL CPT1B RAD54L ARSA WDR89 NT5C3B SLC5A6 CYP3A5 EEF1B2 BAD COCH HDAC8 HSPBP1 STIL DCTN1 POLR3H CDK5RAP3 EPM2A HLTF P3H1 ABLIM3 LUC7L3 NAPB EFEMP2 SPIN2B RANGRF ATP5MC3 SF3B1 ZNF438 NEK1 MAP7D1 STYX DNHD1 PPP2R2B THYN1 IL32 PPCS JRKL RPRD1A ELMOD3 CMTM4 HCFC1R1 ARFGAP1 PYCR1 PIP4K2C LDAF1 NR2C2AP TOR2A PRRC1 RPL13 ZBTB7B SNRNP27 HOXA1 BIRC3 SUMO1 ARFRP1 ATP2A2 MTF2 CSF1 RABL2A ATP5F1D TMEM138 GLYCTK PJA1 SLC35F5 DNAJB2 TMEM175 GOSR2 SLC35H1 STEAP2 ZNF281 PDCD6 ENG SPNS1 ZNF621 PLCD1 KAT5 AGER KCNC4 TRIM14 LRTOMT GPX8 RBM19 B9D1 FXYD5 RPL28 VPS28 ULK2 UHRF1 LARP1B QSOX1 CHPF2 SETD4 TMEM205 HRAS CCDC125 AKAP8L GCDH PLEKHG5 TMEM41B UNC119 LAT VAMP4 DFFA TP53 CCPG1 CKAP2L PRKD2 SS18L1 CTPS1 TENT2 ZNF282 PML DYRK1B JRK C14orf93 C18orf21 SRSF10 ADGRF3 PLK2 ANKMY1 CD274 NDUFB4 ENOSF1 NFKBIB NECAB3 MCL1 PSMD13 SHISA5 BCL2L11 MRPL35 WRAP53 ZNF135 IL17RC NGRN PTTG1 STX16 SBSN C19orf12 PELP1 FZD6 QKI SNX21 MAST4 MCM7 STX4 ATP5IF1 GSTK1 PARG MAF BAIAP2 LRSAM1 SMOX C2CD5 NFATC4 INVS NIPBL GAREM2 ADARB1 RUSC1 ZBTB21 OTUB1 CANT1 CSTPP1 DLL3 C14orf132 RELA ITPRIPL2 C5orf24 ARHGEF4 NUDT16 ATXN2L NXF1 TYMP EDEM2 SKIL CDK2AP2 TP53I3 SLC41A3 DET1 ACAA1 MED22 KAT8 PSMD11 KIF18B RECQL5 NLRP2 AUP1 TRO EIF6 CDK17 TK2 NEIL2 RUFY1 FLAD1 DAZAP2 DDIT3 EGR2 HNRNPLL PDHB THEMIS2 SLC33A1 ZNF747 THTPA TRMT2B EFHC1 THUMPD1 NGDN SLC25A3 HNRNPM MRPS21 PTGES2 C11orf24 TSNAXIP1 SLC46A3 TMEM147 CCDC107 EDRF1 DIS3L2 IP6K2 MYEOV CCDC28B MIEF1 DNPH1 WTAP DMAP1 COASY USP39 GMPR2 ARHGDIA SMARCC2 PIANP MRFAP1
